Paper: PMC11320850
Source: Rummagene, which extracts columns of genes from supplementary tables. Genes are given as human symbols even where the study used another organism, and not in the table's order.

Column: 40104_2024_Article_1071.nxml-Table_3-Gene
Genes (13): ABCB11, CYP7A1, FABP4, FAS, GAPDH, LPL, MMP12, NR1H4, PNPLA2, SLC10A1, SLC10A2, SLC27A1, SREBF1
